Gene lists read by software from the paper's tables and supplementary files (Rummagene). Names were converted to human gene symbols, whatever the organism studied; row order is not kept.

Genes (10): F8 F11 F2 F12 ATP5PF F5 F10 F3 F9 F7
Column: v1.xml-Table_2-Formulation_Code

Paper: PMC13610565
